Paper: PMC9708576
Gene lists read by software from the paper's tables and supplementary files (Rummagene). Names were converted to human gene symbols, whatever the organism studied; row order is not kept.

Column: 41379_2022_1133_MOESM1_ESM.pdf-3-GENE
Caption: Four intrathoracic neoplasms with INI**1**  Supplementary Material
Genes (77): IKBKE JAK2 MYO18A HGF MAP3K6 SMARCA1 FOXL2 DTX1 GATA2 SMARCA4 PTCH1 WT1 TP53 TENT5C POLD1 PTPN2 FAT1 PAG1 EPHA5 FAT3 FLCN MKNK2 BARD1 EXOSC6 EP300 MYC FANCA PIK3C3 MAP3K1 KMT2A FGF10 APCDD1 AXIN1 SPEN MRE11 DNMT3A NBN MIB1 IL7R CDC50A NKX2-1 PRKN BRIP1 BRCA2 CD22 TRAF5 MUTYH ATM MED12 CBFB CASP8 SOX9 FLT1 RAD21 MSH6 CDKN2A PIM1 PIK3C2B HNF1A INPP4B RICTOR DDR1 ASMTL NCOR2 AMER1 EPHA7 FLT4 CDKN2B SOX10 NFE2L2 PIK3C2G RPL11 AXL SMARCB1 CHEK2 RB1 TSC2

Column: 41379_2022_1133_MOESM1_ESM.pdf-4-Unnamed_0
Caption: Four intrathoracic neoplasms with INI**1**  Supplementary Material
Genes (41): PIK3R1 NOTCH1 TP63 BCL6 MSH6 PIK3CA RPL35A MAPK1 TLL2 MYO18A BCL11B ESR1 FAT3 ASXL1 TP53 PTEN FGF12 MDM2 TBL1XR1 RAD50 SOX2 FRS2 CKS1B NTRK3 CPS1 ATR LRP1B NTRK1 ARID1A PIK3C3 MAP3K13 SMARCB1 RB1 KIT KLHL6 TIPARP RAF1 RELN GRIN2A WDR90 IRF8
